Paper: PMC7546819
Gene lists read by software from the paper's tables and supplementary files (Rummagene). Names were converted to human gene symbols, whatever the organism studied; row order is not kept.

Column: fgene-11-01025.nxml--Gene_symbol
Caption: top 50 genes (according to the absolute value of coefficients) and their coefficients in **Table 4**  Best models for age prediction using pituitary & muscle skeletal tissueHMGN2P46AIPL1AC079922.1CYP3A5MIR3186FA2HLZTS1FKBP5HTN3VNN3MMP11PADI2NANOGNBP3ST6GALNAC5C7KCNMB2-AS1DQX1GSTM4AC021016.1FER1L4LY6G5BZBTB16FCF1P1CHRNA1MGAT5
Genes (15): ALOX15B, CATSPERB, FABP6, H1-2, HLA-DOB, IGSF1, ITGA10, KCNK4, KMO, MAOA, MUC1, PIGP, RASSF8, S100A1, SNAI3

Column: fgene-11-01025.nxml--Gene_symbol_1
Genes (16): AIPL1, C7, CHRNA1, CYP3A5, DQX1, FA2H, FKBP5, GSTM4, HTN3, LY6G5B, LZTS1, MGAT5, MMP11, PADI2, ST6GALNAC5, ZBTB16
